Paper: PMC10927522
Gene lists read by software from the paper's tables and supplementary files (Rummagene). Names were converted to human gene symbols, whatever the organism studied; row order is not kept.

Column: pnas.2317147121.sapp.pdf-13-Unnamed_0
Genes (5): ERG FLI1 GATA2 LMO2 TAL1
